Paper: PMC9714492
Gene lists read by software from the paper's tables and supplementary files (Rummagene). Names were converted to human gene symbols, whatever the organism studied; row order is not kept.

Column: DataSheet1.docx-1-Gene
Caption: Click here for additional data file
Genes (9): MTR, SLC19A1, ABCC1, AIF1, SLC22A11, DHFR, MTRR, MTHFR, ATIC
